Gene lists read by software from the paper's tables and supplementary files (Rummagene). Names were converted to human gene symbols, whatever the organism studied; row order is not kept.

Genes (44): TAF6 FBXW9 RBM43 GYG1 HMOX2 NUP153 MRPL38 VRK3 PRICKLE1 TNNI3 AP4M1 CBX2 BRD8 LATS1 DHPS BTN3A2 SOFU1 PGD DOCK5 WHRN GRIN2C ARHGAP18 EIF3A SF3B3 MSANTD3 DGCR8 ZNF107 KDM4C RPP30 ANKRD35 VSIR NMRAL1 CDKN2A ELOVL7 RNASET2 TMEM167A LMNB1 AMFR PREX1 RMI2 MYC UBAC2 RPS23 TNFRSF17
Column: media-5.xlsx-Supplemental_File_3-gene
Caption: promoter into the pGL4.23-basic vector. Sequences used in luciferase reporter experiments are shown in **Supplemental File 5**

Paper: PMC9934807
